Source: Rummagene, which extracts columns of genes from supplementary tables. Genes are given as human symbols even where the study used another organism, and not in the table's order.

Genes (7): DMGDH, FBP1, PPIA, ASS1, FAH, TKT, A4GALT
Column: 1477-5956-7-1.nxml--Gene_name; 1477-5956-7-1.nxml--Gene
Caption: and 2 decreased significantly, P < 0.05 among the HS group and 6 genes (**3**)  The expression pattern of genes as analyzed by Quantitative real time RT-PCRFAHFBP1ASSDMGDHPKTKTPPIACEH

Paper: PMC2626589
